Gene lists read by software from the paper's tables and supplementary files (Rummagene). Names were converted to human gene symbols, whatever the organism studied; row order is not kept.

Genes (26): KIT, CD44, PTPRC, CXCR4, CCR6, CD7, CD19, CD34, CD4, SELL, NCAM1, CCR4, CD14, IL5RA, CXCR5, CEACAM8, PTGDR2, IL3RA, IL7R, KLRC1, CD24, CD63, CD38, CD86, CD27, CXCR3
Column: fimmu-15-1285215.nxml-Table_1-Markers

Paper: PMC11018965
